Source: Rummagene, which extracts columns of genes from supplementary tables. Genes are given as human symbols even where the study used another organism, and not in the table's order.

Genes (625): AATF, ABHD5, ABR, ACER2, ACKR3, ACOT4, ACVR2B, ADGRB2, AGTR2, AIFM1, AKAP6, AKIRIN2, ALDH8A1, ALKAL1, ALS2, AMH, AMIGO2, AMN, AMOTL1, ANG, ANKRD1, ANKRD53, AOC1, APLNR, APOA2, APOA4, APP, AQP1, ARF1, ARHGAP36, ARHGEF15, ARL2, ARMS2, ARRB2, ASAH2, ASAH2B, ATM, ATP13A2, ATP5F1D, ATP6V1A, ATXN2, AVPR1A, AWAT1, B4GALT1, BARX1, BBS7, BCHE, BCLAF1, BEST3, BMP6, BMPR1B, BNIP3L, BPIFA1, BRCA1, BRIP1, BST2, BUB1, C1GALT1C1, CAB39L, CACNA1D, CACNG7, CACUL1, CALR, CAMK1, CAMK2A, CAMK2D, CAMSAP2, CARMIL1, CASR, CAV1, CCL18, CCL19, CCL3, CCL3L1, CCN2, CD109, CD2, CD36, CD3E, CD6, CD74, CD80, CD81, CDC6, CDH1, CDK5R1, CDKAL1, CDT1, CELSR3, CEMIP, CEMIP2, CENPU, CEP85, CFAP157, CFAP263, CFAP46, CIC, CLDN4, CLDN5, CNST, CPLX3, CRH, CRTC2, CSF1R, CSN1S1, CSN3, CST11, CTNNA1, CTNNBL1, CTTN, CX3CL1, CXCR2, CYLD, CYP26B1, DAB2IP, DBF4B, DCN, DDB1, DDC, DDX11, DDX60, DEFB128, DGAT1, DGKD, DHRS3, DLG1, DLL1, DLL4, DMBT1, DNM2, DNM3, DOCK8, DR1, DSN1, DTNBP1, DTX3L, DUOX2, DUSP1, DUSP7, DVL3, E2F7, ECM1, EFEMP1, EFNA5, EFNB2, EGR1, EGR2, EHHADH, EIF2AK2, EIF2D, EIF4A2, ELOVL1, EME2, ENO1, ENPP3, ENPP4, EPHA4, EPHA8, EPHB4, EPOR, ERC2, ERRFI1, ESR1, ESRRB, EVX1, F2R, FABP5, FBL, FBXO7, FCGR2A, FCHSD1, FDX1, FEZF1, FGA, FGD3, FGF10, FGF16, FGF4, FGF8, FGFR3, FGG, FLNA, FLT4, FLVCR1, FNIP2, FOXC1, FOXF2, FOXO3, FRMD3, GABRB2, GAD1, GART, GATA2, GATA3, GBF1, GBP1, GCDH, GDF7, GDF9, GET4, GGT7, GH2, GHRL, GIT1, GLA, GLI2, GLUL, GMFG, GNG2, GOPC, GPI, GPLD1, GPR21, GPR37L1, GPR55, GRB2, GRIK5, GRIN1, GRIN2A, GRIN2B, GSK3A, H3C10, H4C5, HAMP, HCN1, HCRT, HDAC10, HDAC9, HECW1, HEG1, HFE, HIF1A, HLA-DRB5, HLA-E, HNRNPU, HOXB3, HOXD11, HOXD4, HP, HPD, HRAS, HRH1, HSF4, HSP90AA1, HSP90B1, HTATSF1, HTR2C, IBTK, ICAM1, IDH2, IFI6, IFNA8, IFNG, IFNW1, IGL, IK, IL1B, IL2, IL36A, IL36R, IL4R, IL7R, IMPA1, ING3, INHBA, INHBE, INPP5F, INPP5J, INSM1, IRF5, ITGA2, ITGA3, ITGAM, JAG2, JCAD, KAT8, KCNH6, KCNJ10, KCNJ2, KCNJ6, KCNK3, KCNQ2, KCTD21, KDM1A, KDM4C, KDR, KEL, KHSRP, KIT, KLF10, KLRD1, KMT2D, KNTC1, KRT19, KRTAP10-3, L3MBTL1, LAMA1, LAMB2, LAMTOR4, LCE3D, LEP, LEPROT, LIMK1, LLGL2, LRP1, LRP5, LRP6, LRP8, LRRK2, LSM1, LY9, LYN, MAP2K5, MAP4K2, MAPK1, MAPK3, MAPKAPK5, MB, MBD5, MBL2, MBNL1, MCC, MCU, MDH1, MDH2, MECP2, MED10, MEN1, MITF, MRGPRX2, MRPL15, MRPL33, MRPS12, MSH4, MSX2, MTBP, MTHFD1, MTMR3, MUC15, MUC19, MUC6, MYC, MYF5, MYH7, MYLK, MYO18B, NCAPG, NCAPH, NCBP2, NCK1, NCSTN, NEURL1, NIBAN2, NKX2-3, NLRX1, NMT1, NODAL, NOLC1, NOTCH1, NPHS1, NPIPA1, NPNT, NPTN, NR4A1, NRK, NRP1, NT5C3A, NTRK1, NUP214, OARD1, OAS2, OPRK1, OR12D2, OR2AG1, OR51V1, OR5AP2, OR6T1, OR9G4, ORM1, P2RX1, P2RY10, PAK1, PAK2, PANK2, PARP1, PAX2, PCID2, PCNA, PDGFD, PDGFRA, PDGFRB, PDPK1, PENK, PEX13, PFN3, PGAP3, PGLYRP1, PHLDB1, PIGR, PIGT, PIK3R6, PIN1, PINK1, PIP5K1A, PLA2G6, PLAA, PLCB3, PLD6, PLEKHG1, PLEKHG6, PLK1, PLK5, PLXNA3, PLXNB1, PM20D2, PML, POFUT2, POGLUT2, POLR1B, PON1, POU1F1, POU4F1, POU4F2, PPARGC1B, PPP1R15B, PRDM12, PRELID1, PRKAA2, PRKCQ, PRKN, PRM2, PRMT1, PRMT6, PRND, PSEN1, PSMA2, PSMB10, PSMB5, PSMB9, PSMC1, PSMD11, PSMD13, PSMD3, PSME3IP1, PTK2B, PTN, PTPN9, PTPRN2, PTPRO, PYHIN1, RAB38, RAB6B, RAC1, RACGAP1, RAI14, RANGRF, RAPGEF2, RASD2, RB1, RB1CC1, RBM46, RCVRN, RFTN1, RFX6, RGS2, RHOA, RHOH, RICTOR, RING1, RNASE2, RNF4, ROBO2, ROCK2, ROPN1B, RP1L1, RPLP1, RPS14, RRM2B, RRP8, RTKN2, RTL10, RUNX1, RWDD1, S1PR1, SAP30BP, SASH3, SCFD1, SCN2B, SCN3B, SCRIB, SDC4, SEC16A, SECISBP2, SELENOK, SELENOS, SEMA3B, SEMA4C, SENP5, SERPINB3, SERPINB9, SERPINF1, SESN2, SFPQ, SFRP2, SFXN1, SGO1, SH2B1, SHANK1, SHH, SIAH3, SIPA1L1, SIRT4, SIX1, SIX5, SKI, SLC13A1, SLC25A27, SLC2A1, SLC30A7, SLC39A6, SLC60A2, SLC9B2, SLK, SMAD3, SMAD4, SNCA, SNX32, SNX9, SOCS1, SOX4, SPANXA1, SPAST, SPCS2, SPDEF, SPHK1, SPIDR, SPINK14, SPINK4, SPO11, SPTBN4, SQSTM1, SRC, SRF, SRRT, SRSF8, STAT3, STAT5B, STRN, STX1A, STXBP1, SUCLA2, SUPT6H, SYNJ1, SYT12, TAB3, TAF9, TBX5, TCF3, TCF7L2, TECR, TEKT4, TENT2, TERF2, TFAP2A, TFDP1, TGFB1, TGFBR2, TH, THSD7A, TIMP1, TMF1, TMPRSS6, TNF, TNFAIP3, TNFRSF10A, TNFRSF10B, TNIP2, TNNI3K, TNNT1, TNRC6B, TOR1A, TPPP2, TRH, TRIAP1, TRIB2, TRIM29, TRIM67, TRPM1, TRPV4, TSC1, TSPY4, TUT7, UBA52, UBC, UBE2J1, UBE2V2, UMODL1, USP17L2, UTP11, VAMP3, VAMP8, VANGL2, VASP, VCAM1, VDR, VPS16, VPS26A, VPS35, VPS4B, VSNL1, WAC, WDPCP, WNT1, WNT2, WNT4, WNT9B, XPO5, XYLT1, YTHDC1, YWHAG, ZC3H12A, ZEB2, ZFPM2, ZNF746, ZPR1
Column: bt-30-1-98-supple2.xlsx-GO_BP-Unnamed_211

Genes (629): AACS, ABAT, ABCC8, ABITRAM, ACADL, ACD, ACE, ACE2, ACO2, ACSL1, ACTC1, ACTR3C, ACVR1B, ADGRB3, ADIPOR1, ADORA2B, ADRA1B, AGER, AGO1, AHR, AIP, AK3, AKR1C1, ALDH1A2, ALG12, ALKAL1, ALOX12, AMER1, AMHR2, ANGPT1, ANGPTL4, ANKRD53, APC, APEX1, APOA2, APOA4, APOBEC2, APOC2, APP, AQP2, ARG1, ARHGAP30, ARHGAP35, ARPIN, ASIC1, ATG5, ATM, ATP2C1, ATP5F1B, ATP5IF1, ATP6V1B1, ATR, ATRX, AUTS2, AWAT2, B2M, BAAT, BAG2, BAIAP2L2, BBS1, BICD1, BICD2, BLOC1S4, BMP2, BMP6, BMP7, BMP8A, BRAF, BRCA1, BRK1, BTG2, BUB1B, C2CD5, CA13, CA3, CAB39, CACNA1H, CACNG6, CALR, CAMK2B, CAMK2G, CAMSAP1, CASTOR2, CAT, CCL19, CCL2, CCL21, CCL3L1, CCL4, CCN2, CD209, CD300LG, CD36, CD3E, CD40, CD46, CD74, CD81, CD84, CD86, CDK1, CDK5R1, CDK5RAP2, CDK5RAP3, CDKL5, CELA1, CELSR2, CEP120, CEP290, CFAP57, CFLAR, CHMP3, CHRNA10, CLCF1, CLEC12A, CLEC4E, CLTA, CNR1, CNTN4, CNTNAP4, COQ10B, COTL1, CPA1, CPNE1, CPNE6, CPNE7, CPNE9, CPT1A, CREBRF, CRYM, CSF1, CSF2, CSK, CSNK2B, CTDNEP1, CTNNB1, CTSB, CTSO, CUTA, CXCL12, CXCR2, CYP26B1, CYP27B1, CYP4F3, CYP7A1, DDIT3, DDX56, DEFB129, DEPTOR, DFFA, DICER1, DLG2, DLG5, DNAI2, DRC4, DRD2, DROSHA, DUSP26, DUSP6, DUSP8, DYNC1LI1, E2F1, EDN1, EFNA5, EFNB2, EGF, EHHADH, EIF2AK1, EIF4E, ELMOD2, ELOVL5, EMB, EMP2, ENPP7, EPHA4, EPHA7, EPHB2, EPHB6, ERBB2, ESR1, ESRRG, ETFBKMT, ETS1, EVL, EYA1, F7, FABP9, FAM110C, FAP, FASLG, FASN, FASTKD5, FBXL22, FBXW7, FBXW8, FCGR2B, FCHSD2, FER, FERD3L, FERMT1, FEZF1, FGB, FGF10, FGF13, FGF2, FGF6, FGFR1, FGFR2, FKTN, FLI1, FLNA, FOXA1, FOXG1, FOXO1, FOXO3, GABARAPL1, GABRB3, GAD2, GADD45A, GATA2, GATA3, GDNF, GEN1, GGT5, GHR, GHSR, GLG1, GLI2, GLI3, GLP1R, GOSR2, GPC3, GPD1L, GPER1, GPLD1, GPM6B, GPR17, GPR183, GPR21, GPRC5B, GRB2, GRIN1, GRIN2B, GRIN2C, GRM5, GRN, GSK3B, GTPBP4, H1-6, H3C2, H4C13, HABP4, HAND2, HAUS6, HCRTR1, HEG1, HERC4, HFE, HIP1R, HK2, HLA-E, HNRNPLL, HOXB4, HOXD13, HOXD9, HPGD, HPRT1, HRNR, HS6ST3, HSP90AB1, HSPA4, IFNA10, IFNL1, IFRD1, IGLL1, IL10, IL13, IL18R1, IL1RN, IMPDH1, INPP5D, INPP5J, INSR, IPO4, IRF7, ITGA4, ITGAM, ITGB1, ITGB1BP1, JKAMP, JPH2, KALRN, KANK1, KAT2A, KCND1, KCNJ11, KCNJ3, KCNJ8, KCNQ3, KEL, KIDINS220, KIF14, KIF18A, KIF2A, KIT, KLF15, KLK7, KMT2A, KMT2E, KRT31, KRTAP12-3, KRTAP13-4, L1CAM, LAMB3, LAMP2, LCE1D, LCE6A, LEMD2, LEO1, LEPR, LGALS13, LIN28A, LLGL1, LMO1, LPAR1, LRP5, LRP6, LTBP4, LUC7L2, MAFA, MAG, MAN2A1, MAP2K6, MAP3K21, MAPK11, MAPK8, MAPK8IP2, MAPT, MAST2, MBL2, MDFI, MDH2, ME1, MED12, MED25, MEF2C, MFAP4, MGMT, MIB2, MKNK1, MLYCD, MMRN1, MRM3, MRPL17, MRPL22, MSH5, MSN, MTMR2, MTRF1, MUC13, MUC7, MUL1, MYCBP2, MYF5, MYF6, MYH8, MYH9, MYLK2, MYOD1, NALCN, NBAS, NBL1, NCK2, NDST1, NETO2, NLRP12, NOM1, NOTCH1, NPLOC4, NPPA, NR0B2, NR5A2, NRP2, NTRK1, NTRK2, OAZ1, OLIG3, OPN4, OR10A4, OR12D1, OR4D5, OR52L1, OR8D1, ORM2, OTC, OTP, OTUD5, P2RY1, PAK2, PAK3, PAOX, PARD3B, PC, PCGF2, PCK1, PDGFD, PDGFRB, PDPK1, PELO, PEX11A, PGF, PHF23, PICALM, PIK3CG, PIP, PIP5K1B, PITX1, PIWIL4, PKD1, PKP4, PLAC8, PLCB4, PLCE1, PLPP1, PLXNB2, PLXNB3, PML, PNLDC1, POLA2, POR, POU4F1, PPME1, PPP1R15A, PRDM13, PRKCB, PRKCD, PRKCE, PRKD1, PRLR, PROP1, PRPF19, PRRC1, PSMA3, PSMB10, PSMB6, PSMC1, PSMC2, PSMD12, PSMD4, PSME1, PSME4, PTCH1, PTGS2, PTPN1, PTPN11, PTPRK, PTPRM, PTX3, QSOX1, RAB29, RAB33A, RAB3D, RAB5A, RAC1, RAC3, RAP2A, RAPGEF1, RASA3, RASGEF1A, RASGRF1, RBBP8, RBM15, RBMY1B, RBP4, RBPJ, RC3H1, RCE1, RDH12, RECK, RELA, RGN, RGS4, RHOA, RHOH, RNASE3, RNF125, RNF144A, RNF144B, RNF5, ROPN1B, ROR1, RP1L1, RPL10A, RPLP2, RPP25, RPS15, RTL4, RUFY3, RUNX1, RYK, SATB2, SBDS, SCN4B, SDC4, SEH1L, SELE, SEMA3E, SENP6, SERPINA7, SERPINB10, SESN2, SETD2, SFPQ, SFRP4, SFXN5, SH2D1A, SH3PXD2B, SHC2, SHLD2, SHMT1, SIGLEC9, SIRT3, SIX3, SLC16A1, SLC24A1, SLC25A22, SLC29A1, SLC2A4, SLC30A1, SLC4A7, SLC51B, SLIT1, SLIT2, SLIT3, SMAD3, SNAI2, SNCG, SNX25, SOCS3, SPOCK2, SPTBN4, SPTBN5, SRARP, SRC, SRCIN1, SRSF11, SS18L1, SSBP1, SSH1, STK24, STK26, STK39, STX3, STYXL1, SUN2, SUPT20H, SVIP, SYK, SYNJ2, TAPT1, TBC1D19, TBL1X, TCF7L2, TCTN3, TENT2, TERF1, TET3, TFAP2B, TFDP2, TFF3, TFR2, TFRC, TGFBR3, TGIF2, THOC1, TICAM1, TIPARP, TLR3, TMOD4, TNF, TNFRSF10A, TNFSF14, TNIK, TNKS, TNNC1, TNNT2, TNR, TOR1A, TP53, TPTE2, TRAF2, TREM2, TRIM15, TRIM32, TRIM5, TRIML2, TRIP11, TRPC4AP, TRPS1, TSPY1, TSPY8, TUBG2, UBB, UBE2N, UBR5, UCN, UFL1, UFM1, USP28, VAX2, VEGFA, VIL1, VMA22, VPS13C, VPS39, VPS4B, WDR45B, WDR75, WFDC13, WFS1, WNK1, WNT2, WNT4, WNT5A, ZC3H12A, ZDHHC18, ZEB2, ZFP90, ZHX3
Column: bt-30-1-98-supple2.xlsx-GO_BP-Unnamed_212

Genes (613): ABCF1, ABCG2, ABL1, ACOT13, ACP4, ACSF2, ACSL3, ACSM4, ACSM6, ADAM12, ADNP, ADRA1A, ADRA2A, ADRA2C, AGO3, AGTR2, AHI1, AIDA, AIRE, AKR1C2, AKT1, AMPD3, ANAPC11, ANG, ANKRD17, ANKRD6, APEX1, APLNR, APOC3, APOE, AQP3, ARF6, ARHGAP31, ARHGAP4, ARIH1, ARRB2, ASIC3, ATM, ATP5MGL, ATP6AP1, ATP6V0A4, ATP6V1A, ATP6V1B2, ATP8B1, ATXN3, B2M, BAG5, BAG6, BAK1, BAX, BBS2, BCL10, BID, BIRC3, BTK, C10orf90, C21orf91, CABP1, CACNB2, CACNG8, CALR, CAMK2D, CAPZA3, CARD11, CAV1, CBFB, CBLN1, CCK, CCL20, CCL4, CCL5, CCN3, CCR7, CCT6A, CD22, CD274, CD3E, CD4, CD40LG, CD93, CDC25A, CDC42, CDC5L, CDKL5, CELSR3, CEP63, CER1, CFAP20, CHMP6, CLEC2A, CLTB, CNTF, CNTN2, COMMD3, COQ2, CPA2, CPEB3, CPNE1, CPNE6, CPT1B, CRK, CSF1R, CSF3, CSN2, CTDSPL2, CTH, CTNNA1, CTNNB1, CTSS, CUL2, CX3CL1, CX3CR1, CXCL1, CXCL10, CXCL14, CYFIP1, CYFIP2, CYLD, CYP21A2, CYP26C1, CYP27B1, CYP4F12, DAB1, DBNL, DCLK1, DCP2, DCX, DDIT3, DDR2, DDX3X, DERA, DLG3, DLL1, DNAJA1, DNAJB5, DNASE1, DPP6, DRD3, DRG1, DSTYK, DUS2, DUSP19, DUSP9, DYNAP, DYNLL1, ECT2, EDN1, EDNRB, EFNB3, EGF, EIF2AK3, EIF4EBP1, ELANE, ENDOG, EP300, EPHA7, EPHB1, EPO, ERBB3, ERGIC3, ETS1, EVI2B, EZH1, F2RL3, FABP3, FBXO21, FBXO40, FBXW11, FCGR2B, FCGR3A, FEZF1, FFAR3, FGF1, FGF10, FGF12, FGF19, FGF20, FGF7, FGFR1, FHL1, FHL2, FKRP, FLG2, FOS, FOXO1, FOXO3, FSCN2, FUCA2, FZD9, GABRD, GADD45A, GATA3, GBP1, GCC2, GCG, GHRH, GHRHR, GHRL, GIP, GJA4, GLI3, GLRA1, GNA15, GORASP1, GPC1, GPSM2, GPX1, GRIN2A, GRIN2D, GRM6, GSDME, GSK3B, GSN, H2AX, H4C1, H4C14, HAVCR2, HCRTR2, HDAC4, HEMK2, HES1, HEY2, HIRA, HLA-DMB, HLA-F, HLA-G, HMGB1, HNF4A, HOMER2, HOXB5, HOXD10, HPRT1, HPS4, HRH4, HSPA5, HTR2A, IBTK, ICA1, ICAM1, ID1, IFNA13, IFNK, IFT56, IHH, IK, IL12A, IL13RA2, IL1B, IL23R, IL33R, IL36B, IL36RN, IL38, IL6, IL6R, IMMP1L, IMPDH2, INAVA, INO80, INPP5K, INSIG2, IREB2, ISL1, ITFG2, ITGA6, ITGB1, JARID2, JCHAIN, JMY, JUN, KALRN, KCND2, KCNJ5, KCNJ9, KCNN4, KCNS1, KIF13B, KIF18A, KIF5B, KISS1, KLRK1, KMO, KRT32, KRTAP12-4, KRTAP9-4, L1CAM, LAMC1, LANCL2, LDHD, LEP, LIMA1, LIMK1, LMAN1, LRP8, LTBP4, LY9, LYN, MAGEL2, MAML2, MAP1B, MAP1LC3A, MAP2K7, MAP3K7, MAPK1, MAPT, MCL1, ME1, ME2, MECOM, MEF2C, MEGF8, MESD, MET, METRNL, METTL21C, MGMT, MIB1, MICAL2, MICALL2, MIPEP, MKRN1, MMP14, MMS19, MRNIP, MRPL46, MRTO4, MSX1, MT3, MTMR3, MYCL, MYD88, MYO7A, MYOG, NAA50, NAA60, NAPB, NBL1, NDRG4, NDUFS1, NEK10, NETO1, NF1, NKX2-5, NLE1, NLRX1, NOG, NOX1, NPHP4, NPS, NR3C1, NRAP, NRP1, NTRK3, NUP210L, OAZ2, OR11A1, OR2AG2, OR51E2, OR56A5, OR6C6, OR6Q1, OR8D2, OSM, OTC, OTOA, OTULIN, OXT, P2RY4, PAK3, PARP14, PAWR, PCBP2, PCK2, PCSK1N, PCSK9, PDCD4, PDE4B, PDXP, PENK, PER2, PFN2, PHGDH, PIDD1, PIM3, PIP4K2B, PIP5KL1, PITX2, PJA2, PKD1, PLAUR, PLCD1, PLCZ1, PLEKHN1, PLPP2, POGLUT3, POLDIP2, POLR3B, POP1, POU4F2, PPCDC, PPHLN1, PPM1B, PPP1R16B, PPP2R3C, PRCP, PRDX6, PRELID1, PREPL, PRKAA1, PRKCD, PRL, PRNP, PROCA1, PRPS1L1, PSAP, PSMA4, PSMB7, PSMC1, PSMC2, PSMC3, PSMD10, PSMD13, PSMD5, PSME2, PSME4, PSPH, PTEN, PTPN11, PTPN12, PTPN14, PTPN3, PXN, PYCARD, PYGO1, RAB14, RAB34, RAB38, RAB3A, RAB44, RAB8A, RAC2, RADIL, RAP2A, RAPGEF2, RARG, RBFOX2, RBL1, RBM20, RBMX2, RBMY1D, RC3H1, RCC2, RELN, REN, RETN, RGS2, RHBDD3, RHOA, RHOBTB1, RIF1, RIPOR2, RLF, RNASE4, RNF111, RNF149, RNF217, RNF40, RNF6, ROM1, ROR2, RPGRIP1L, RPS16, RPS2, RPS6KB1, RTEL1, RUFY3, SACK1B, SARM1, SCN5A, SECISBP2, SEH1L, SELL, SEMA5A, SERPINA11, SERPINA12, SERPINF1, SERPINI1, SETD2, SETD6, SFRP5, SGPL1, SH3BP5L, SH3RF2, SHMT2, SIPA1L1, SIRPA, SIRT1, SIRT5, SIX3, SLC17A1, SLC24A2, SLC34A1, SLC7A11, SLC9A1, SLCO6A1, SLIT3, SMAD7, SMC1A, SNAI1, SNAI2, SNCA, SNU13, SOAT1, SOCS5, SP1, SPATA24, SPI1, SPRED2, SRGAP2C, SRSF1, SRSF9, SSH3, SSRP1, SSTR5, STEAP2, STIL, STX4, SUN1, SUPT5H, SUPV3L1, SYNE2, TAOK2, TARDBP, TBC1D16, TBC1D2, TBC1D22A, TBC1D4, TBCD, TCAP, TCF23, TCF7L2, TCL1A, TCP1, TEAD3, TEKT3, TERF2, TET2, TFAP2B, TFDP1, TFIP11, TGFB1, TGM2, TH, THOC1, THRA, TJP2, TLR4, TMEM106B, TMEM250, TMEM64, TMOD3, TNFAIP3, TNFRSF11A, TNNI1, TNNT3, TOP3A, TP53, TP63, TPI1, TRAF2, TRAF4, TREM2, TRIM11, TRPV4, TSPY3, TTLL11, TUBGCP4, TYMS, TYSND1, UBC, UBE2G2, UBE2V1, UCP2, UGGT1, UGT2B28, UNC5B, UQCC2, USP5, UTP15, UVSSA, VAMP7, VNN1, VPS37C, VSIR, WAS, WASF1, WIPF2, WNK4, WNT1, WNT10B, WNT5A, XBP1, XCL1, XRCC2, ZACN, ZDHHC16, ZFAND5, ZNF335, ZNF580, ZNF597, ZNF609, ZNHIT3, ZSWIM8
Column: bt-30-1-98-supple2.xlsx-GO_BP-Unnamed_213

Genes (626): AANAT, ABITRAM, ABR, ABRAXAS1, ACHE, ACSL4, ACTG1, ACTN1, ADAM9, ADCY4, ADORA1, ADRA2A, ADRA2B, ADRB2, AGO3, AGO4, AICDA, ALDH1A3, ALDH3A1, ALG10B, ALKAL1, ANAPC2, ANGPT4, ANKIB1, AP2A1, AP3D1, APPL2, AQP1, AQP4, ARG1, ARG2, ARHGEF1, ARPIN, ARRB1, ARX, ASPN, ATF3, ATF5, ATP13A2, ATP1A2, ATP6V0C, ATP7A, AURKA, AXIN1, B3GNT4, BAD, BAG2, BAK1, BARD1, BAX, BCL10, BDKRB1, BDKRB2, BIN1, BLM, BMP2, BMP4, BMPR2, BNIP3, BRCA2, BRIP1, BTBD1, BTK, C1GALT1, CACNA1H, CACNG7, CAD, CADM1, CALML4, CAMK2G, CARMIL1, CASP2, CASP8, CASR, CAT, CAV3, CCAR2, CCDC136, CCL21, CCL5, CCL7, CCL8, CCNJ, CCNT1, CCR10, CD14, CD163L1, CD274, CD28, CD38, CD44, CD55, CDC25B, CDC6, CDK5RAP3, CDT1, CELSR1, CELSR2, CELSR3, CERS2, CFAP206, CFLAR, CH25H, CHMP2A, CHMP4A, CILP, CKAP5, CLEC12B, CLEC4E, CLEC9A, CLIC1, CLTC, CNOT1, CNTFR, COMMD1, COX6A1, CPA3, CPT2, CREB3L4, CRKL, CSF2, CSH1, CSNK2A1, CSNK2A2, CSNK2B, CST1, CST3, CTLA4, CTNNA2, CTNNB1, CTSW, CXCL17, CXCL2, CXCL8, CXCL9, CYFIP1, CYP24A1, CYP26B1, CYP4Z1, DAG1, DCXR, DDIT3, DDO, DDT, DDX25, DDX47, DHCR24, DHX36, DKK1, DLG4, DLG5, DLL1, DNAJA3, DNASE1L1, DNM3, DRD1, DROSHA, DVL1, ECM1, EDA2R, EDN3, EGFR, EIF2AK1, EIF2AK2, EIF2S1, EIF4A3, EIF4ENIF1, EIF4G1, ELF3, ELMOD1, ENC1, EP300, EPAS1, EPHA8, EPHB2, EPN2, ERBB2, ERBB4, ESR1, EYA1, EZH2, F2, F2RL1, FASLG, FBXL2, FBXO7, FCN1, FER, FGD2, FGF19, FGF2, FGF22, FGF8, FGFR2, FGFR3, FGFR4, FKBP1B, FLAD1, FLVCR1, FMN1, FMN2, FMR1, FOLR2, FOLR3, FOXP3, FSTL4, FXN, FZD2, GABRE, GAS6, GATA2, GATA3, GDF2, GDF6, GET4, GFI1, GFPT1, GGT1, GHRHR, GHSR, GIGYF2, GJA5, GLB1, GLIPR2, GLRA2, GLYATL2, GNAT2, GNRH1, GOLM1, GPC2, GREM2, GRHL2, GRIN2B, GRINA, GRM7, GSK3B, GSN, GTF2H2, GUCA1C, H1-1, H4C4, HABP4, HAND2, HCAR2, HES1, HEYL, HLA-DPA1, HLA-G, HMGA2, HMOX1, HNF4G, HOMER1, HOXB6, HOXD12, HPGDS, HSF1, HSP90AA1, HSPB1, HTR2B, HTT, HYAL1, IAPP, IDH1, IDO1, IFITM5, IFNA14, IFT22, IGF1, IGSF11, IL11, IL12B, IL15, IL16, IL1A, IL1B, IL1RAP, IL1RN, IL23A, IL23R, IL37, IL7, ING5, INPP5K, INS, IRAG2, IRF1, IRS2, ITGA2, ITGB2, ITGBL1, ITSN1, JAG1, JAK2, JMJD6, JUN, KAT2A, KAT6A, KCNB1, KCND3, KCNJ10, KCNJ8, KCNK16, KCNS2, KCNS3, KEAP1, KIF3B, KIF4A, KLHL12, KLK2, KLK5, KNG1, KRIT1, KRT33A, KRTAP10-12, KRTAP4-1, LAMA2, LAMA4, LAMC2, LBH, LEF1, LEPR, LGALS1, LMOD1, LPAR1, LPAR3, LPIN3, LRAT, LYN, MACIR, MAGEA3, MALRD1, MAP2, MAP3K12, MAP3K7, MAPK10, MAPK14, MAPK3, MAPRE1, MARK2, MAT1A, MBL2, MBOAT7, MDM2, ME2, MECP2, MED1, MEF2A, MFSD8, MGST1, MIDN, MIEF2, MITF, MKRN2, MLH1, MMP12, MOV10, MRPS14, MSRB1, MSX2, MTMR2, MYLK, MYLK3, MYO18A, MYO7A, MYOZ2, NAGLU, NCAPG2, NCOA1, NCS1, NDE1, NDEL1, NEDD4, NEUROD1, NF2, NFE2, NFKB1, NFKBID, NHERF1, NIPBL, NLRP1, NLRP10, NLRP2, NLRP2B, NOP2, NOX4, NR0B2, NR1H4, NR2F2, NR2F6, NRAS, NRK, NRP2, NT5DC3, NTN1, NUF2, OPA1, OPRD1, OR10H3, OR4K3, OR52B6, OR5T1, OR8B4, OR9I1, ORM1, OXCT1, OXSR1, OXTR, PAK1, PANK2, PARP4, PARP9, PARVA, PBX1, PCNA, PCNT, PDE4D, PDE7B, PDIA3, PGK1, PHLDA1, PHLDA2, PIGQ, PIGS, PIN1, PIP5K1A, PKD2, PKN1, PLA2G4A, PLA2G6, PLCB1, PLCG1, PLEKHM2, PLPP3, PML, PNPT1, POLR3E, POU4F2, PPP1CA, PPP1R11, PRKAA2, PRKCA, PRKD2, PRKRIP1, PRMT6, PRNP, PROX1, PSEN1, PSMA5, PSMB8, PSMC2, PSMC3, PSMC4, PSMD7, PSME1, PSME3IP1, PSME4, PTGDS, PTGER4, PTPN13, PTPRC, PTPRO, PUM1, PUM2, QKI, RAB11FIP3, RAB13, RAB19, RAB26, RAB3A, RAB3B, RAD1, RAD21L1, RAG1, RAPGEF2, RASGRP3, RASSF2, RBL2, RBMY1E, RELN, REST, RET, RGS4, RHOB, RIC8A, RICTOR, RIF1, RILPL2, RIMS2, RNASE6, RND1, RNF175, RNF31, RORB, RPS17, RPS27A, RPS3, RRM1, RRN3, RXFP1, S100A14, S1PR1, SAC3D1, SAXO1, SCN10A, SDC4, SDHA, SEC16B, SELENON, SELENOS, SELP, SEMA6D, SERPINB13, SERPINE2, SERPINF1, SETX, SF3A3, SF3B6, SFTPD, SH3PXD2B, SIRT4, SIRT7, SIX1, SIX4, SLAMF8, SLC25A22, SLC34A1, SLC39A5, SLC8A3, SLC8B1, SMARCC1, SMC1A, SMO, SMUG1, SNAI1, SNCA, SNIP1, SNX9, SPATA31A7, SPDYA, SPICE1, SPP1, SPTA1, SRC, SRGAP1, SRSF5, STK11, STK16, STX19, STX5, SYT1, SYT11, SYT17, SYT4, TAB2, TACSTD2, TAF1L, TBK1, TCF15, TDRD7, TEAD2, TEK, TERT, TFDP2, TFPI, TFR2, TGFB2, THBS1, THRB, TICAM1, TIFAB, TLE5, TMOD2, TMPRSS6, TNF, TNFAIP2, TNFAIP3, TNN, TNNI3, TNRC6B, TOP2A, TOR1A, TP53, TP73, TPM1, TPO, TRAF3, TRAM1, TRAPPC2L, TRARG1, TRIM8, TRMT10C, TRMT11, TRPC4AP, TRPM1, TRPM4, TSPY4, UBA52, UBB, UBE2I, UBQLN4, UFD1, UGT1A8, UNC93B1, UPP1, USP22, USP33, VEGFA, VIP, VPS37D, VPS8, WASF1, WHAMM, WIPF1, WNK1, WNK3, WNT2, WNT3A, WNT7A, WTAP, YIPF6, ZFAT, ZIC2, ZNF236, ZNF609, ZNF784, ZNF830
Column: bt-30-1-98-supple2.xlsx-GO_BP-Unnamed_214

Genes (601): ABRAXAS1, ACSL1, ACSM2B, ACTN2, ACVR1, ACVR2A, ACVRL1, ADGRE5, ADGRL2, ADIPOQ, ADNP2, ADRA2A, AGO4, AGXT2, AHI1, AHSG, AKT1S1, ALDH1A3, ALKAL2, AMBP, ANAPC16, ANKRD11, ANXA1, APEX1, APOC1, APPL1, AR, AREL1, ARHGAP1, ARHGAP35, ARHGAP40, ARHGDIA, ARID3A, ARL6, ARMC8, ARRB2, ASAP3, ASPSCR1, ATG5, ATOH1, ATP1B1, ATP6V0D2, ATP6V1C1, ATP7A, AURKC, AUTS2, AXL, B3GLCT, BABAM1, BANK1, BAX, BCAS3, BCL2, BCOR, BLOC1S6, BMP4, BMP7, BNIPL, BPTF, BRCA1, BRIP1, BRSK2, BTG2, C1QC, C21orf91, CACNG6, CALM1, CAPN3, CATSPER4, CBFB, CC2D1B, CCAR2, CCL14, CCL22, CCL7, CCND1, CCR2, CD34, CD4, CD46, CD47, CD74, CD80, CDC20, CDC25C, CDH1, CDH23, CDK5RAP3, CDT1, CELF4, CELSR2, CENPT, CEP164, CEP70, CFAP43, CFP, CLASP1, CLEC6A, CNGB1, CNOT6L, COL14A1, COL2A1, CORO1C, COX4I2, COX6A2, CPB1, CREB1, CREBL2, CSF1, CSF3, CSH2, CSNK2A2, CST2, CSTB, CTCFL, CTLA4, CTNNB1, CTSZ, CUX1, CXADR, CXCL1, CXCL10, CXCL3, CYFIP2, CYLD, CYP26A1, DAB2, DAB2IP, DACT1, DDX3X, DDX5, DDX56, DEFA1, DEUP1, DGKA, DGKI, DGKQ, DHFR, DHX36, DKKL1, DLG2, DMD, DMTN, DNAAF1, DNASE1L3, DOC2B, DRD2, DUOX2, DUOXA1, DVL2, ECT2, EDEM2, EDN1, EEF2K, EFNA1, EFNA5, EGLN1, EGR2, EIF2B4, EIF2S3, EIF4G2, ELL3, EPB41L5, EPHB1, EPO, ERBB2, ERBB3, EREG, EVL, EXOC1, EYA1, EYA2, F2RL1, F7, FAH, FAM111A, FBN2, FCN2, FEM1A, FGF1, FGF6, FGF9, FGR, FHL1, FKBP4, FLCN, FLRT3, FOLR2, FOXF1, FSCN3, FUZ, FYN, GAB1, GABRG1, GALNT14, GAS2, GBX1, GCSAML, GDI1, GGNBP2, GGTA1, GHRL, GHSR, GJB2, GLRB, GM2A, GNB1, GPER1, GPM6A, GPSM2, GRB2, GRIN2C, GRM1, GRM5, GRPEL1, GSG1L, GSK3A, GSN, GSTM2, GSTP1, H4C6, HAVCR2, HCAR2, HDAC2, HECW1, HERC5, HERPUD1, HES5, HFE, HHIP, HJV, HLA-DPB1, HMOX2, HNRNPA0, HNRNPD, HOOK2, HOXB7, HOXD13, HS3ST5, HSPA1A, HTRA2, IDH2, IDNK, IFNA16, IFNL1, IGF1, IL10, IL12A, IL12RB1, IL15RA, IL2, IL20RA, IL21, IL33, IL36A, IL5, IL6, IL7R, ILK, INPP4A, INTS11, IQUB, IRF4, IRGM, ISG15, ITGA2B, ITGA8, ITGB1BP1, ITGB3, KARS1, KCNE1, KCNJ10, KCNJ11, KDM4C, KIF5B, KLC2, KLF4, KLHDC10, KLHL3, KLKB1, KRT16, KRT33B, KRT6C, KRTAP4-5, L1CAM, LAMB2, LAMTOR2, LCAT, LGALS8, LGMN, LGR6, LHCGR, LPAR1, LRAT, LRCH1, LRP1, LRRC10, LRRC49, LRRC8D, LYN, M6PR, MAP3K4, MAP3K5, MAP4K2, MAP4K4, MAPK14, MAPK7, MAPK8, MAPT, MAVS, MBTPS2, MC4R, MCOLN1, MCTP1, MECP2, MED25, MEGF8, MGST2, MIPEP, MLLT3, MMD2, MME, MNAT1, MPL, MPV17, MRPL19, MTMR6, MUC7, MYL11, MYO5A, MYOM1, NAA10, NALF2, NCOA3, NCOR1, NDRG2, NEB, NEUROG1, NEUROG3, NFE2L1, NFE2L2, NFKBIA, NKX2-8, NMI, NOX1, NPHS1, NPSR1, NPTN, NR4A1, NSDHL, NT5C3A, NUB1, NUP155, OPHN1, OR10G3, OR1A2, OR2AT4, OR4N4, OR6B3, OR9G4, OR9Q1, ORC6, ORM2, OSGIN2, OSTF1, OXT, P2RY12, PAF1, PAK1, PAK6, PAOX, PARVB, PCDH8, PCYT1B, PDCD5, PDE4D, PDGFC, PDGFRB, PDLIM3, PENK, PFKFB1, PFN1, PGAP2, PGLYRP4, PIK3C3, PIK3CA, PKLR, PLA2G10, PLA2G1B, PLA2G2F, PLB1, PLCB1, PLCG2, PLCL1, PLPPR4, PLXNB3, PMEL, POGLUT1, POP5, POPDC2, PPIL1, PPM1A, PPP1R13B, PPP1R15B, PPP3CA, PRDM1, PRICKLE2, PRKAB2, PRKACA, PRKCI, PRKD2, PRKDC, PRKN, PROM2, PSEN1, PSEN2, PSMA6, PSMA8, PSMB9, PSMC3, PSMC4, PSMC5, PSMD8, PSME2, PTGER4, PTGIS, PTPN14, PYCARD, RAB3B, RAB3GAP1, RAB3GAP2, RAB5A, RAB8B, RAC1, RAF1, RAN, RAP1GAP2, RASSF5, RBMY1J, RFX3, RGS1, RGS10, RHOBTB2, RHOC, RHOQ, RIMS3, RIPK1, RIPK2, RNASEL, RNF180, RNF19A, RNF6, ROBO1, RP1, RP9, RPEL1, RPS19, RPS3, RPS3A, RRAD, RRM2, RRS1, RUNX1, RUSC1, RXRA, SART1, SATB1, SCRIB, SDHB, SEC61G, SEMA3E, SEMA3F, SEMA5A, SERPINE2, SERPINI2, SET, SETD5, SETX, SHROOM2, SIAH3, SIPA1L1, SIPA1L2, SIRPG, SIRT1, SIRT2, SIRT5, SIX4, SIX5, SKI, SLC19A1, SLC25A16, SLC25A33, SLC26A6, SLC39A5, SLC4A7, SLF1, SLIT2, SMARCA5, SMC3, SMO, SNCA, SNX33, SOCS1, SOCS3, SOD1, SOS1, SOST, SOX4, SOX8, SPTAN1, SRD5A1, SREBF1, SREBF2, SRSF6, SSH3, ST8SIA6, STEAP2, STMN1, STXBP1, STXBP5, SUPT3H, SUZ12, SYCE3, SYDE1, SYNGAP1, SYT11, SYT4, TAB2, TACR2, TAFA3, TAOK2, TCF21, TCTN1, TEC, TERF1, TET3, TF, TGFB1, TGFB1I1, TGFB3, THBS1, THY1, TICAM1, TIGAR, TMEM161A, TMEM175, TMEM225, TMOD1, TNC, TNF, TNFAIP8, TNFSF11, TNIP3, TNK1, TNNT2, TOP2B, TP53, TP53BP2, TP53I3, TPR, TRAF6, TRAPPC6B, TRIM25, TRIM56, TRPC3, TRPC6, TRPV5, TSC1, TSEN54, TSPAN33, TSPY8, UBB, UBE2N, UBE2O, UGT1A1, UNC13A, UNK, UQCC2, USF1, USF3, USP51, VAMP7, VCP, VCX, VNN1, VPS25, VSIR, VSNL1, VWA2, WNK2, WNT11, WNT3A, WNT5A, XCR1, YES1, ZBTB7B, ZDHHC4, ZFYVE16, ZNF345, ZNF449, ZNF580
Column: bt-30-1-98-supple2.xlsx-GO_BP-Unnamed_215

Genes (610): ABCA1, ABL1, ACADS, ACAT1, ACTA2, ACTG1, ADAM17, ADGRL3, ADIPOQ, ADIPOR2, ADORA1, ADORA2B, ADRA1A, ADRA2A, ADRA2B, AGT, AIF1, AIM2, AKR1C3, AKT1, ALDH3B1, ALMS1, ALOX12, ALX1, ANAPC1, ANAPC4, ANGPT1, ANKRD1, ANP32E, ANXA1, ANXA2, AP3B1, APAF1, APPL2, AQP1, AQP5, ARHGAP20, ARHGEF10L, ARHGEF19, ARHGEF2, ARPC5L, ARRB1, ASIP, ASNS, ATP1A2, ATP6V0A4, ATP6V1C2, ATP8A2, AUTS2, AXIN2, AZI2, B2M, B4GALT1, B9D1, BANP, BCL10, BCL2, BCL9, BHMT, BIRC2, BLID, BLM, BMP10, BMP15, BMP2, BMP7, BNIP3, BRMS1, C1QL4, CACNA1A, CALM1, CALM2, CASQ1, CASQ2, CAV1, CBLC, CCDC39, CCL18, CCL23, CCL8, CCN2, CCT3, CD22, CD300LF, CD36, CD38, CD86, CDC25C, CDC34, CDK5R1, CDK5RAP3, CDY2B, CEACAM1, CEMIP, CHFR, CLBA1, CLCF1, CLEC9A, CLSTN1, CLSTN2, CLTA, CNKSR3, COASY, CPB2, CREBL2, CRH, CRY1, CSF1R, CSH1, CSHL1, CSNK1G2, CST4, CTBP2, CTDP1, CTNNA1, CTR9, CTSB, CUL4A, CUL7, CX3CR1, CXCL2, CYLD, CYP26B1, CYP4F12, CYP51A1, CYP7B1, DACH1, DACT2, DAG1, DAP, DDX11, DEF8, DEFB1, DERL2, DERL3, DGKB, DHFR2, DHRS3, DIO2, DKK1, DKK3, DLG3, DNAJA3, DNAJC6, DNM2, DOCK10, DOK7, DRD3, DUSP22, DVL3, DYNC1H1, DYSF, EDN3, EFNA1, EGF, EGFR, EIF2B3, EIF4E, ELAC2, ELK3, EPGN, EPHA1, EPO, ERBB2, EREG, ERLEC1, EVL, EYA3, F7, FABP3, FANCF, FARSA, FAT4, FBXW8, FER, FFAR4, FGF10, FGF2, FGF7, FKBP1A, FLNA, FLNB, FLVCR1, FN1, FNBP1L, FNTA, FOLR3, FOSL1, FOXG1, FOXO3, FOXP1, FOXP3, FUOM, FZR1, GAB2, GABRG2, GAS6, GBX2, GDF6, GDI2, GET3, GFAP, GGTA1, GIP, GLS, GMFB, GMPR2, GNA12, GNG3, GNS, GPC4, GPER1, GPR173, GPX1, GRB10, GRIN2D, GRM5, GRP, GSK3A, GSK3B, GSPT1, GSX1, GSX2, GTPBP1, H4C12, HDAC2, HECW1, HEXB, HINT2, HLA-E, HMGB2, HMOX1, HNRNPU, HOXA1, HOXB8, HPN, HSD17B12, HSPA1B, HTT, IDE, IDI1, IFNA17, IFNG, IGFBP5, IL11, IL12A, IL13, IL15, IL20RB, IL2RA, IL33, IMPDH2, ING2, INPP5D, INPP5K, INS, INSIG1, IQGAP1, IRF7, IRS2, ITGA1, ITGA3, JAGN1, JMJD8, JPH1, JUP, KCNG2, KCNJ11, KCNJ12, KCNJ8, KCNS3, KHSRP, KIRREL1, KISS1, KLC1, KRT17, KRT34, KRTAP4-3, L1CAM, LAG3, LAT, LCK, LCN1, LCP1, LDLRAD4, LEMD2, LEP, LHX1, LIMK1, LIPG, LPAR1, LRRC8A, LSM7, LYN, MAFB, MAGI3, MAN1C1, MAP10, MAP1B, MAP2K7, MAP4K4, MAPK11, MAPK8, MAVS, MBIP, MCM3AP, MEF2C, MEGF8, MEST, MET, MGARP, MGAT1, MGMT, MLC1, MMP14, MMP3, MMP9, MND1, MOV10, MPG, MPP2, MRPS25, MSH6, MTMR7, MX1, MYCBP2, NAP1L5, NAPSA, NCBP2L, NCK2, NCOR2, NDNF, NEUROD1, NEUROG1, NFKBIA, NFKBIL1, NKX2-2, NKX2-3, NLRP12, NME2, NOD2, NODAL, NOS1, NOTCH1, NOX1, NPM1, NR1I2, NRDC, NRIP1, NSD3, NUMA1, NUP93, OGT, OR10A2, OR10A4, OR10G2, OR2Z1, OR9Q2, ORC3, OSM, OXT, OXTR, PABPC1L, PACSIN3, PAK5, PAM, PAM16, PARP9, PATL2, PAX5, PCID2, PCMTD2, PCSK7, PDE2A, PDGFB, PES1, PFN2, PFN3, PGAM2, PGC, PGM5, PGR, PHACTR4, PICK1, PIGL, PIK3C2A, PIK3CG, PIN1, PINK1, PIP4P1, PKD1, PKM, PLA2G4C, PLAT, PLCB2, PLD1, PLK1, PLK3, PLXNA3, PLXNB2, PNKD, POGLUT1, POLB, PPARD, PPIG, PPM1D, PPM1E, PPP2CA, PRAG1, PRAM1, PRDX5, PRELP, PRKACB, PRKAG2, PRKCE, PRKCQ, PRKD2, PRMT8, PRPF19, PRRC2C, PSMA7, PSMA8, PSMB10, PSMC4, PSMC5, PSMC6, PSMD9, PTEN, PTGS1, PTGS2, PTK2B, PTPRA, PTPRC, PTPRK, RAB13, RAB18, RAC1, RACGAP1, RAD9A, RAF1, RANBP2, RANGRF, RAPGEF1, RAPGEF2, RARA, RBX1, RC3H1, RELA, RGS2, RHEX, RILPL2, RIPK1, RIPOR2, RNF168, ROBO1, RORA, RPE65, RPL13A, RPS21, RPS27A, RPS4X, RPS6KB1, RSAD2, RSPO1, RTCB, RYR1, SAMD4A, SCAP, SCD, SCT, SDHC, SEC13, SEC61A2, SEH1L, SEMA3G, SEMA4A, SEMA5A, SERPINA1, SERPINA5, SERPINB7, SF3B1, SFSWAP, SGO2, SH3D19, SH3KBP1, SHH, SIN3A, SIRT2, SIRT4, SLA2, SLC16A12, SLC20A1, SLC25A16, SLC2A4, SLC35F6, SLC38A9, SLC4A8, SLC9A1, SLC9B1, SLF1, SLX4, SMAD3, SMURF1, SMURF2, SNX10, SNX5, SOCS5, SOD1, SOD2, SOS1, SOX10, SOX8, SOX9, SP1, SP5, SPAG8, SPART, SPIRE1, SPTB, SRD5A3, SREBF1, SRSF1, STAP1, STAR, STARD13, STAT6, STIMATE, STMN1, STT3B, STX18, STYXL1, SUMO1, SUN1, SVIL, SYNE2, SYT1, TAB3, TACSTD2, TARDBP, TBC1D1, TBC1D3B, TBC1D5, TBK1, TBXAS1, TCOF1, TERF2, TGFB2, TGFBR1, THG1L, TICAM1, TIMP1, TLR1, TMC8, TMED4, TMEM106B, TMEM108, TMEM170A, TMEM86A, TMPRSS2, TNFAIP3, TNFRSF4, TNIK, TNNT1, TOMM5, TP53BP1, TP73, TPM1, TPR, TRAF6, TRIB2, TRIM26, TRIM32, TRPM2, TSC1, TSC2, TSPO, TUG1, TULP1, TXNDC8, TYRO3, UBC, UBE2V1, UBR1, UBR2, UGP2, USF2, USP17L24, USP49, USP50, VAMP1, VEGFD, VPS33B, WFS1, WLS, WNT10A, WNT3, WNT4, WNT5A, WNT6, WNT7B, XIRP1, XRCC6, ZBTB7B, ZDHHC21, ZFP14, ZKSCAN3, ZMIZ1, ZNF326, ZNF502, ZNF639
Column: bt-30-1-98-supple2.xlsx-GO_BP-Unnamed_216

Paper: PMC8724844 (part 75 of 138)
